Paper: PMC7052337
Source: Rummagene, which extracts columns of genes from supplementary tables. Genes are given as human symbols even where the study used another organism, and not in the table's order.

Column: Table_1.DOCX-0-Archer_Reveal_ctDNA_kit_28_targets
Caption: may be shed from biopsy sampling. We focused our analysis to the 20 genes (**Supplementary Table 1**)  Click here for additional data file
Genes (28): SMAD4, ROS1, HRAS, RET, PIK3CA, TP53, NTRK3, ERBB2, ALK, KRAS, FGFR1, AKT1, NRAS, IDH1, MAP2K2, MAP2K1, IDH2, ESR1, EGFR, KIT, CTNNB1, DDR2, PDGFRA, MTOR, MET, NTRK1, BRAF, AR

Column: Table_1.DOCX-0-Archer_solid_tumor_kit_32_targets
Caption: may be shed from biopsy sampling. We focused our analysis to the 20 genes (**Supplementary Table 1**)  Click here for additional data file
Genes (32): PTEN, BRAF, STK11, CTNNB1, MDM2, FGFR1, IDH2, EGFR, IDH1, FGFR3, KIT, TP53, HRAS, PIK3CA, NRAS, KRAS, ALK, PDGFRA, MET, DDR2, CCND1, GNAS, TSHR, FGFR2, EIF1AX, MAP2K1, ERBB2, RICTOR, ROS1, RET, AKT1, TERT
